Paper: PMC10327220 (part 8 of 11)
Gene lists read by software from the paper's tables and supplementary files (Rummagene). Names were converted to human gene symbols, whatever the organism studied; row order is not kept.

Column: media-2.xlsx-Table_S5-Activated
Caption: in each subtype. Complete lists of genes and their frequencies are provided in the **Supplementary Table S1**
Genes (199): TRIP13, CEP55, PRKACG, WT1, GNG13, DTL, MKI67, GNAI2, TP53, HDAC2, PITX1, MMP9, LMNB1, CCR2, NKX2-2, VCAN, RAD21, CLSPN, MUC1, AURKA, GRB7, OIP5, MCM10, CXCL11, REST, DNMT3B, CALM1, COL11A1, CCL20, F2, KIF11, BLM, CCR3, HMMR, KISS1R, CA9, NUSAP1, TUBB3, RAD51, MAGEA6, MAD2L1, NPW, E2F7, IRF7, NUF2, CCR5, FGFR4, PRKCG, HDAC1, SPI1, CXCL10, UGT2B10, SDC1, IFNG, CAMP, EP300, UBE2C, LCK, LBP, CTCF, NMU, ECT2, KIF14, CDC20, STUB1, MAGEA4, SKA1, MELK, MAGEA3, COL1A1, MMP13, TIMELESS, PRAME, CXCR3, CCR8, CDCA2, HLA-A, PIK3R2, SHCBP1, STAT3, SKA3, KIF2C, CDK5, CCL7, KIFC1, IRF9, TCF4, KRT20, CCNE1, MAGEB6, AURKB, CDC25C, CCR4, CDT1, CXCR5, MYBL2, KIF15, PLAUR, CDKN2A, SUZ12, BRCA1, LTA, GNAS, BRCA2, ONECUT2, ANLN, PMCH, COL1A2, KPNA2, CCL17, KISS1, KIF23, CCNA2, CHEK1, CCNB1, UBC, ERCC6L, TK1, MCM2, CENPE, DLGAP5, DVL3, ADCY2, MAGEA12, NDC80, FGG, NCAPG, RRM2, NME1, HSD17B6, EZH2, ISG15, PSMD3, EPO, UBE2T, IL12B, CDH1, CDC25A, CCL11, SSX2, ERBB2, CDC6, FN1, YWHAZ, GNGT1, BUB1, CDCA5, STAT1, CCNB2, JAK2, KIF20A, CDK1, COL10A1, S100A8, PBK, TTK, IL2RA, FOXA2, COL5A1, KIF4A, NEK2, RET, CDCA8, ITGAV, FOXA1, BIRC5, LHX2, PRC1, CDC7, PRKACA, PTTG1, CDC45, DKK1, TOP2A, IFNB1, NCAPH, MAPK1, GATA2, CCR7, TPX2, MC5R, EXO1, PLG, ORM1, E2F1, FIBCD1, BGN, PTK2, CHEK2, KNG1, PIM2, MMP3, CTBP2, FGB, PAK4, CXCL9, CTNNB1, MAPK9, GSR

Column: media-2.xlsx-Table_S5-Unnamed_2
Caption: in each subtype. Complete lists of genes and their frequencies are provided in the **Supplementary Table S1**
Genes (200): COL1A1, ITGAV, COL5A1, CXCR3, CDK5, SPP1, PACSIN1, PLA2G10, UBC, TUBA3C, EXO1, PITX1, CCKAR, HAPLN1, KIF4A, KIF23, SUZ12, CCR5, BGN, NMU, GNB1, MMP2, IFNB1, MUC1, EZH2, CCR3, DLGAP5, COL1A2, ECT2, DRD4, THBS1, RGS4, IRF7, EP300, CHEK1, ERBB3, MYBL2, HTR1A, RET, UBE2C, SSTR5, PAFAH1B3, PAK4, MCHR1, NEK10, PLA2G1B, NEK2, CDCA2, LCK, CXCL9, RAC1, GRB2, IGFBP5, CCND1, ANLN, CDK1, PTK2, COL11A1, CXCR5, BMPR1B, TOP2A, NUF2, COL18A1, PLAU, F2RL2, TIMP1, HDAC1, GNG13, CCR8, PYY, LEF1, TPX2, KNG1, COL2A1, CCL7, FGFR3, TK1, CCNB2, GATA4, DTL, LUM, UBE2T, CXCL10, CDC25C, CDT1, TRAF2, SP1, LIG1, E2F1, NPW, VCAN, PLA2G3, CCR7, MEP1A, ADCY2, AURKB, CTBP2, CCNA2, BRCA1, F2R, CTNNB1, HLA-A, CEP55, SYT1, APOA1, PIK3R2, BIRC5, EDNRA, F2, CCL17, MYB, GNA15, GRM4, GATA3, TTK, YWHAZ, CDCA8, CTCF, MAPK1, FN1, GATA2, RUNX2, SPI1, CDC20, CCL20, PAX2, PLAUR, WT1, KISS1R, MMP13, CCNB1, TRH, GDF9, RRM2, FOXA1, GHRH, MAPK3, NCAPG, PRKACA, RAD51, TACR3, GNAS, NUSAP1, MELK, TP53, ITPKA, KISS1, MKI67, ERCC6L, TUBB3, SHH, IL12B, INSM1, CDCA5, PARD6B, PLCB3, STAT1, RAD21, FST, TYK2, CD44, CXCL11, CCR4, ENTPD8, KIF20A, KCNH1, STX1A, APP, GNAI2, OPRD1, IRF9, PLG, CCL11, CALM1, MMP3, ISG15, SDC1, MAGEA12, BCAN, PBK, TBX20, MMP9, PTTG1, PMCH, NDC80, ADCY1, GNGT1, COL10A1, CDC6, REST, RXFP3, GATA5, HTR1E, BUB1, P4HB, SPARC, SERPINE1, STAT3, COL3A1, CDC45

Column: media-2.xlsx-Table_S5-Unnamed_3
Caption: in each subtype. Complete lists of genes and their frequencies are provided in the **Supplementary Table S1**
Genes (200): RUNX2, GNB1, MAGEA12, CCR8, CXCL9, GRB2, MAPK1, E2F1, KIF2C, FGFR4, NCAPG, BGN, GNGT1, CKAP5, LMNB1, CCR3, HAPLN1, MAGEB6, PMCH, SHCBP1, UHRF1, CDK5, CCNB2, PKLR, CTTN, TRIP13, NCAPH, CXCR5, PIK3R2, PTK2, MMP13, TTK, ENTPD8, SSX2, CTCF, HDAC1, BIRC5, EP300, MAGEA1, FOXA1, ANLN, SKA3, COL2A1, COL1A2, APLP1, GATA4, PLG, CEP55, CCL7, RAD21, YWHAZ, OPRD1, F2, YWHAH, PLAUR, MKI67, AURKB, MELK, CDC7, UBC, CDC6, CTBP2, PTPN1, NUF2, TUBB3, CDCA3, EXO1, CDK1, UBE2T, CDT1, BRCA1, GATA3, SP1, GRM4, CDCA5, HLA-A, CCL11, COL11A1, GATA5, MCM10, E2F8, CDKN2A, OIP5, VCAN, SUZ12, MX1, STAT1, WT1, RRM2, GNA15, KIF18A, IFNB1, RACGAP1, PRAME, PRC1, CDK5R1, PRKACA, CREBBP, FN1, TBX20, PTTG1, ECT2, ZWINT, KIF23, GATA2, APOA1, PARD6B, MAD2L1, PACSIN1, MAGEA3, CXCL10, GNG3, ASCL1, KIF4A, CENPU, AURKA, KIF14, GNAI2, EZH2, CCR5, NEK2, DLGAP5, CDCA2, BLM, KPNA2, INSM1, CALM1, CDCA8, RAD51, LEF1, CDC25C, KISS1, BUB1, KIF11, MCHR2, BRCA2, MMP9, CLSPN, RET, CDC45, TK1, HMMR, HTR1E, CCND1, CHEK1, MCM2, SPI1, CXCL11, TRH, KIF20A, HJURP, GNAS, PRKCG, CCNB1, ISG15, IRF7, ERCC6L, PBK, NDC80, TRIM37, FANCA, REST, SSTR5, KISS1R, PITX1, GNG13, CCNE2, CCNA2, TIMELESS, NPW, DVL3, IRF9, CENPE, TYK2, MAPK3, E2F7, LIG1, NUSAP1, NMU, COL10A1, TPX2, MAGEA6, MCM4, COL1A1, MYBL2, PYY, SKA1, NKX2-2, MCHR1, BMPR1B, UBE2C, CDC20, LHX2, PLCB3, CDC25A, KIF15, TOP2A, KNG1, DPPA2, DTL

Column: media-2.xlsx-Table_S5-Unnamed_7
Caption: in each subtype. Complete lists of genes and their frequencies are provided in the **Supplementary Table S1**
Genes (200): CHRM2, CSNK2B, KCNA4, ZBTB16, CSRP3, DES, MYL1, UGT2B4, GSTT2B, FN1, ADH1B, DRD2, FOS, GRPR, ADRB2, GHSR, UGT1A8, TNNT3, LPL, PLA2G1B, JUN, ADHFE1, ELANE, PLIN1, AGTR1, ITGA7, MYF5, NPY, NPY2R, AVP, CXCR1, PLG, APOC3, PRL, MYPN, MYOZ2, PROK2, CYP2C19, CSN1S1, TAC1, LEP, CYP1A2, HNF4A, MYOC, OPN4, GLP2R, IGF1, FSHR, IL2, ABCB11, UGT1A9, MAOA, SSTR1, NMUR1, PPBP, ADH1A, CYP2A13, UGT1A7, CYP3A43, ALB, MYF6, UGT2B17, HSD3B1, GSTM5, INS-IGF2, FOXA1, TTR, PPARG, IL6, CYP2C18, TRHR, NRAP, NTSR2, MGST1, CYP2C9, CYP7A1, GRP, IAPP, KLK2, APOB, GCG, FOXA2, FGB, PLN, ADCY8, NMUR2, KLK3, MC4R, MYL3, CTCF, MAPK10, MYOD1, HNF1A, MYOG, CALCA, UGT1A10, TTN, PF4, UGT2B10, CAMK2A, LBX1, PTHLH, PPP1R3A, SCGB1A1, CYP26A1, ADRB3, OXTR, NPY5R, NR1H4, SCTR, NTS, KNG1, RXRG, TRH, CALCR, SST, SEMG1, CARTPT, TCAP, GAST, TAC3, HMGCS2, TACR3, PRKCG, FGF2, CGA, PDK4, NR0B2, NPFFR2, CYP1A1, PENK, TFF1, GALR1, CRH, EDN3, UGT2B7, IGFBP1, GSTA3, UGT1A6, CALM1, CCK, ALDH1A1, CYP2B6, ACTN2, NEB, FABP1, PTH, OXT, TACR1, ADH7, AR, MYH2, HSD3B2, CYP3A4, PLCZ1, PLA2G3, PROKR1, SERPINA5, KHDRBS2, CSN3, CAMK2B, ADIPOQ, CRP, UGT2B28, MYLK2, CKM, LIPF, CYP4A11, FCN2, TRIM63, GHRH, MYBPC1, PLA2G2A, ADH4, MYH7, LIPE, FGG, AGTR2, PROK1, ALOX15B, F2, NEK10, RBP4, LHCGR, MYL2, MYL11, CAV3, FGA, LRP2, MYLK, WNT1, WIF1, PRMT5, ALDH1A2, CSN2, UGT2A3, CYP2A6, NOS1, FABP4, UGT2B15

Column: media-2.xlsx-Table_S5-Repressed
Caption: in each subtype. Complete lists of genes and their frequencies are provided in the **Supplementary Table S1**
Genes (200): GSTA1, CYP2A6, TCAP, ADH7, TACR3, NPY5R, UTS2R, NPY4R, CKM, CCK, CYP2B6, GRK5, CYP7A1, HTR4, ADRB3, NMUR2, TSHB, MCHR2, MC4R, APOA1, TTR, TNNI2, PPP1R3A, ADIPOQ, CARTPT, NR0B2, PLA2G3, ROCK2, SLN, UTS2B, GAST, FABP4, HNF1A, TRH, HCRT, TRIM63, DRD2, CYP3A43, CALCA, NEK10, AVP, NOS1, SCTR, ANKRD1, PROK1, FGA, IL2, ADCY8, SCGB1A1, LHCGR, UGT2B4, MYL2, CAMK2A, KCNC2, MYOC, MYF5, TRHR, CALM1, PRL, CSN1S1, MYF6, TTN, IGF1, PROK2, ALDH3A1, TAC1, FOS, NTRK3, NR1I2, CSN2, CAMK2B, HTR2C, OXT, PDGFRA, LEP, ADH1B, EDN3, MYH7, UGT2B15, OTC, SERPINA5, ADCYAP1R1, NMUR1, MYLK, CRH, ELANE, AGTR1, KLK3, LRP2, INS-IGF2, ADH4, ADRA1D, NPB, ACTN2, FN1, CALM3, UGT1A7, CYP3A4, MLNR, LIPE, PPARG, ACTA1, APOC3, PROKR1, MYLK3, ADH1A, UGT2B7, PTHLH, PPBP, CSRP3, UGT2B17, FGF23, CYP4A11, UGT1A6, GHRH, VIM, CGA, PTH, PENK, SSTR1, POMC, RXRG, ABCB11, SMPX, CXCR2, NRAP, FGG, PLG, MYPN, CCKBR, GSTA3, MYOD1, EP300, UGT2B28, NPY, GALR1, TNNT1, CCL21, FGF2, MYBPC2, IL6, NPY1R, KNG1, MYBPC1, FOXA2, HBB, ALB, TAC3, CHRM2, WIF1, UGT1A8, FGB, NTSR2, CSN3, MYLK2, CPE, JUN, HSD3B1, PLCZ1, MYH2, LPL, AGTR2, DES, CYP1A1, SSTR4, GLP2R, ADORA1, CHGA, MYOG, CSNK2B, APOB, GCG, PF4, FGFR2, EDNRA, SST, QRFPR, GHSR, CAV3, NPY2R, TACR1, NEB, TNNT3, CYP1A2, OXTR, ITGA7, NTS, OPN4, HNF4A, MLN, MYL11, KCNA4, LBX1, ACTN1, CRP, MYL1, PLN, IAPP, IGFBP1, WNT1

Column: media-2.xlsx-Table_S5-Unnamed_9
Caption: in each subtype. Complete lists of genes and their frequencies are provided in the **Supplementary Table S1**
Genes (200): GLP2R, MAPK14, NTS, MYOC, LIPE, ADH1A, TNNT1, PROKR1, CALCA, EDN3, FGF2, TMSB4Y, CRH, CAV3, FABP4, MEF2C, HTR2C, PLCZ1, FGG, NMUR1, GCG, PLG, PPP1R3A, VIM, RBP4, TACR3, PDYN, CYP3A43, MYL1, NEB, MYLK, PMCH, NR0B2, HNF4A, NTSR2, ANKRD1, LPL, ADIPOQ, NPY, IAPP, UGT1A6, CYP2B6, CHRM2, GHSR, PTGS2, MYBPC3, NPB, TTR, MYL3, NTRK3, MYH2, OXTR, SCTR, WNT1, UGT2B4, LEP, CYP3A4, PRL, PPARG, GRIA4, GALR1, CYP7A1, MYLK2, TNNT3, PROK2, HTR4, GSTA3, HCRT, PENK, TAC3, IGF1, AVP, FOXA2, F2, MYL2, EP300, ALB, IL2, AVPR1B, SST, MYBPC2, OPRK1, PPBP, NTSR1, MEP1A, CXCR1, NPY4R, PROK1, POMC, FGA, APOC3, IL6, MYBPC1, KNG1, MAOA, CYP2C18, RXFP4, GAST, CCK, GSTA5, MYL11, CKM, ACTA1, GHRH, NPY5R, CYP2C19, KCNA4, ADCY8, UGT1A10, FABP1, PRKAG3, NR1H4, FOS, JUN, UGT1A7, INS-IGF2, MLN, TTN, TCAP, KLK3, ADH1B, CYP2C9, UGT2A3, LBX1, SMPX, CXCL5, ACTN3, AMPD1, LHCGR, CCL21, ADH7, PF4, MGST1, ACTN1, PRKCA, PSMD4, MYLK3, IGFBP1, DES, PRKACG, PRKX, MC4R, SULT1E1, WIF1, CARTPT, ABCB11, CSN2, AGTR2, UGT2B17, APOB, MYPN, MYF6, TAC1, ADH4, CSN3, MYF5, SCGB1A1, NOS1, CYP1A2, NPY2R, HSD3B2, CAMK2A, CXCR2, MYOG, FGB, ITGA7, CSRP3, GRK5, CSN1S1, PTH, CSNK2B, MYH7, UGT2B7, UGT2B10, HSD3B1, NRAP, PDGFRA, UGT1A8, MYOD1, TRIM63, QRFPR, CYP1A1, UGT2B28, NMUR2, RXRG, ADRB3, ACTN2, TNNI1, AKT1, CCKBR, CGA, ALDH3A1, CSNK2A1, PRKCG, PAX3, CXCR5, GSTA1, CALM1, RXFP2, CSF2

Column: media-2.xlsx-Table_S5-Unnamed_10
Caption: in each subtype. Complete lists of genes and their frequencies are provided in the **Supplementary Table S1**
Genes (200): TAC1, AMPD1, ADRB3, MYOD1, CXCR1, NTSR2, CXCR5, PPP1R3A, ABCB11, CYP1A1, CCL21, MYF5, AGTR1, PRL, UGT1A7, PENK, ADIPOQ, CALM1, GSTA1, CYP7A1, NMUR2, TMOD1, RXFP2, NPB, MYLK2, NR0B2, ADH7, UGT2B7, PTH, INS-IGF2, LEP, ACTN2, TRIM63, GALR1, FGB, EDNRB, UGT2B10, CYP2C19, CALCA, ACTN3, MYL11, CCKBR, MYBPC2, EDN3, CSN3, FABP4, TCAP, POMC, HCRT, ADCY8, ACTN1, PTHLH, FGA, KCNA4, LIPF, PLA2G3, SCGB1A1, FOXA2, ALB, NTS, NMUR1, LPL, NTSR1, CRH, AVP, CYP2C9, CAV3, LIPE, PROK1, PDGFRA, CARTPT, UGT2B28, CCR6, CAMK2A, PPARG, SULT1E1, UGT2B17, MLN, GLP2R, GRIN2B, GRK5, SMPX, GHRH, GHSR, MYOC, CCK, LHCGR, TACR3, CYP2C18, MYLK, FGG, ADRB1, IL6, PF4, ADH4, NPY4R, SST, FN1, MYL2, PRKCA, PROKR1, NOS1, ANXA1, KNG1, WNT3A, EGFR, GSTA3, QRFPR, GRIA4, VIM, CSNK2B, SCTR, TAC3, FCN2, MYL3, JUN, CRP, NPY2R, GCG, NPY5R, IGF1, TTR, PPBP, ITGA7, TACR1, CYP1A2, BBOX1, EDN1, MYBPC1, ACTA1, CXCL5, PLCZ1, MYH2, MGST1, CMA1, MYOG, ADH1A, CKM, IL2, CHRM2, PROK2, MYF6, OXT, WNT1, NTRK3, AGTR2, OPRK1, FOS, NEB, MC4R, MYL1, IAPP, NRAP, CYP3A43, PRKCG, CSN2, DES, ALDH3A1, CYP3A4, PRKAG3, OXTR, TTN, HSD3B1, GAST, FGF2, LBX1, ACE2, MYOZ2, KHDRBS2, HNF4A, IGFBP1, KLK3, TRHR, ANKRD1, WIF1, UGT1A6, MYPN, PON1, CSN1S1, HTR4, BLK, UGT1A8, ADH1B, TPM1, TNNT3, CSRP3, MYH7, DRD2, MYLK3, NPY, UTS2R, PLG, APOB, UGT2B4, SHH, PTGS2, CXCR2, ADCY2, HSD3B2, NPFFR2

Column: media-2.xlsx-Table_S6-Unnamed_0
Caption: in each subtype. Complete lists of genes and their frequencies are provided in the **Supplementary Table S1**
Genes (198): CDKN2A, SERPINB7, SPATA31A1, RAX, IGFL3, NT5DC4, CA9, PCSK1N, KRT38, COL9A1, NEK2, H2AC12, CASP14, VAX1, COL10A1, NUF2, GABRA5, TRIML2, POU4F1, MAGEA6, IFNB1, ALX3, C7orf33, MSLN, AURKB, MAGEB1, HELT, TCHHL1, UNC93A, GABRA3, MAGEA12, OR1F1, SLURP1, CXCL10, IGF2BP3, ACOD1, IBSP, ZNF695, COL11A1, DLX6, KRT81, H2AC14, C4orf51, CHAT, APOBEC3B, KCNK9, PRAC2, HORMAD1, CEP55, TRIM51, GABRQ, KRT75, IVL, PGLYRP4, TLX3, PROKR2, FTHL17, HAO1, ACAN, C1orf94, CACNG5, TMEM270, H3C12, ARL14, OTX2, MAGEA3, C11orf86, NKX2-3, IFNL2, PGLYRP3, OR2B6, RAET1L, LHFPL5, DLX5, SLC15A1, MAGEA9B, HTR1D, RLBP1, CDC20, MYBL2, FSD1, OTX1, GABBR2, KCNJ4, S100P, CDCA2, STRA8, MELK, CNIH2, KIF1A, LHX2, TEX55, PRB1, CST1, GBX2, CSH2, ATOH1, PRSS41, PRDM13, KRT34, TMEM151A, SPIB, TEX15, CFHR4, CLDN6, MMP12, PSAPL1, DPYSL5, HOXC12, PDCL2, ORM1, VRTN, SERPINB4, SBSN, LIN28B, LHX3, NCAN, NKX2-2, IQGAP3, H2BC17, CXCL11, KIF18B, KIF14, IFNA10, PDX1, EN1, IL36RN, KIF4A, UBE2C, PRR20G, TRIM15, FABP6, MOG, TUBB3, FGF21, ESX1, ALPG, IGSF23, ULBP1, A2ML1, HOXB13, IL21, NKX2-5, ACTL8, GNGT1, CFAP47, CCKBR, ZFP42, FADS6, TLX1, ZIC5, EPYC, AMTN, NTMT2, SLC1A6, LCE2A, DMRTA2, TRIM43, COX7B2, ANLN, SPANXN3, MAGEA4, IFNA4, PRSS33, SACK1D, NMU, IFNL3, SPDYC, KLHDC7B, AQP12A, INA, ACP7, CSAG1, H3C11, TPX2, H4C13, FDCSP, KRTAP19-1, ORM2, PRAME, CT83, HAPLN1, MMP13, PLPP4, CT45A10, ZP4, IFNL1, ERVV-2, CCL7, TRPM8, FOXG1, SOX11, PSORS1C2, XAGE2, SIX3, H2BC14, PRAC1, ZNF280A

Column: media-2.xlsx-Table_S6-Upregulated
Caption: in each subtype. Complete lists of genes and their frequencies are provided in the **Supplementary Table S1**
Genes (197): CST4, ACTL8, ZP4, ANKRD34B, OTOR, PRAME, CNTNAP2, H1-6, PAX7, S100A7A, ERVV-2, DMRTC2, GNG13, HOXD12, H3Y1, CRISP3, PLAC1, ORM1, UPK1A, RAD21L1, OR2B6, CASP14, H3C11, CA9, SLC12A1, CCR8, FAM9A, H4C7, SSX1, CEACAM5, HMX2, FTHL17, CLDN25, TLX1, IFNL2, CCDC60, ORM2, MAGEC1, NEK2, EFNA2, MAGEC2, CROCC2, CNGA2, SOHLH1, BPIFB6, H2BC17, PRR20G, H4C13, CALML5, H2BC1, FABP6, GAL3ST2, SLURP1, H2AC17, TBX10, GNGT1, MNX1, LIN28A, PNMT, MAGEA12, OR2B2, TCHHL1, CXCL11, H2AC16, IL21, IFNL3, IGFL3, SPANXN3, SYT13, AQP12A, COL10A1, CEACAM6, GBX2, SYNGR4, PRAC2, WFDC6, PRAC1, BPIFA2, H2AC13, RTBDN, PVALB, S100A8, NMU, CHRNA4, KIF4A, NTMT2, TRIM51G, SLC30A8, DQX1, SOX11, RIIAD1, CEACAM7, TEX19, IVL, CLEC20A, GATA5, OR8G3, H2BC14, CAMP, MAGEA1, GRM4, CFHR4, AQP12B, OR52E4, CDC6, PADI3, CCL11, MUC19, UGT2B10, CNIH2, ASIC5, CCL7, OR5M11, C2CD4A, ERBB2, COL11A1, MT4, SPDYC, PLPP4, CACNA1B, TAS2R38, NXPH1, KRT3, ISL2, H3C12, HOXC12, CACNG5, COMP, CLEC3A, CST1, ERVV-1, MAGEA6, MMP13, LRTM2, H2BC7, DKK1, DCAF4L2, NEU4, GABRA3, KIF1A, LBP, F13B, KREMEN2, PDCL2, ARL14, KRTAP5-2, COL6A5, S100P, S100A9, NKX2-2, OR52E6, MAB21L4, PGK2, MAGEA4, SP8, GH2, B4GALNT2, TUBB3, IBSP, TLX3, SOX2, GABRQ, H3C10, KRT75, H2AC14, APOBEC1, EPO, BRINP3, MAGEA3, COX7B2, PRSS41, ANLN, HOXB13, EPYC, CT45A10, ADGRF4, H2BC6, CXCL9, HOXC11, S100A7, ONECUT2, LY6L, CSAG1, LHX2, TAS1R2, WT1, DEFB126, KRT2, SLC5A8, KRT20, LHFPL5, IFNB1, CSH2, ACOD1, SLC24A2, LRRC15, CRYBA2

Column: media-2.xlsx-Table_S6-Unnamed_2
Caption: in each subtype. Complete lists of genes and their frequencies are provided in the **Supplementary Table S1**
Genes (198): PLPP4, SPANXN1, LGALS9B, LYPD8, HOXC11, CILP2, IL20, NKX2-2, EMX1, MARCHF4, KRTAP5-2, CST2, ERVV-2, PFN3, ASIC5, HMX2, TMEM145, PLAC1, NTNG1, IFNL3, TRPA1, H1-6, SYT1, TMEM215, CST5, HCN2, HOXB13, GATA5, MYT1, RTBDN, H3C10, DMP1, CCL11, ARMC3, MISP, NTMT2, EPHA8, H3C11, CDC20B, SPAG6, HTR1A, KCNH1, SLC6A4, CD177, SLC22A24, SPPL2C, CAPSL, MATN3, SYT13, H2AC13, TUBA3C, CEACAM5, FOXJ1, MMP13, LHX2, RIMS4, GRM4, COL10A1, H3Y1, COMP, PRLH, FOXD4L6, SERPINA2, KRT37, SLC5A8, H2AC17, TMEM82, TMEM270, COL11A1, H3Y2, TCL1B, OR10G2, CST9L, DYDC1, HOXC12, ASCL1, IGFALS, R3HDML, SPANXB1, DQX1, ADAMTS20, IBSP, ZP4, SPDYC, NKAIN1, TUBA3E, SPINK4, BPIFB6, OR2B2, NEK2, GNGT1, H3C4, FSCB, INSM1, CFC1, VSTM2A, CSAG1, PNLIPRP2, NBPF6, H3C12, FGF5, PGK2, PRAC2, HAGHL, HTR1D, CLEC3A, CLPSL1, NELL2, OR2B6, POTEC, IGFL3, MMP10, SLC30A8, KLHL1, IFNL2, KCNH6, SLC24A5, SYT5, GATA4, SCT, PRAME, NXPH1, GPR139, OR51Q1, CPB1, CLDN25, S100P, GBX2, GAD1, CEACAM6, H2AL3, CCN4, H2AP, KCNJ3, H2BC7, CBLN2, SPANXN3, CCDC187, H2AC7, IFNB1, KIF26B, LAMP5, EPYC, KREMEN2, RFPL1, CNTNAP2, DLX2, BPIFB1, H2BC6, GNG13, CDH7, PITX1, WT1, H4C4, LRTM2, MS4A15, CAMP, GJB2, SBK2, CIMIP1, BMPR1B, APOBEC4, NBPF4, CST1, KLK4, KISS1R, PLPPR5, CYP21A2, MS4A8, LRRC15, NELL1, PVALB, ACTL8, CIB3, GAL3ST2, F7, CHRNA6, FAM25A, KNCN, LHFPL5, SLC24A2, BNIP5, H2BC17, H4C13, HAPLN1, MAGEA1, KRTAP2-2, CST4, INSYN2A, CNGA2, H2BC14, MAGEC2, HTR1E, MALRD1, CLEC5A, EIF4E1B, CGA, LCN1

Column: media-2.xlsx-Table_S6-Unnamed_3
Caption: in each subtype. Complete lists of genes and their frequencies are provided in the **Supplementary Table S1**
Genes (198): SYT13, PLPP4, IBSP, GAL3ST2, OR2B2, PITX1, GNGT1, MAGEB18, OR52E4, EPO, DMBX1, CCNP, SLC22A24, CASP14, H2AC14, ERVV-2, GATA5, GAGE2A, ZIC3, LRFN2, IFNB1, SLC30A8, RDM1, KREMEN2, LIN28A, TPTE, HAPLN1, CST2, COX7B2, S100P, OR52E6, CST4, LHX2, PRR20G, PGK2, MYBL2, INSM1, APOBEC4, CCL11, HTR1E, CIMIP1, CALHM1, MS4A5, H3C11, H2AC13, KRT37, CSMD3, EIF4E1B, OTOR, CHRNA6, KRTAP5-2, LCN1, FAM25A, TLX1, SYNGR3, TCL1B, IGFL3, PRAC1, GATA4, CNGA2, COL10A1, CLDN25, NTMT2, NPW, H2BC7, PLAC1, SLC24A2, ADAMTS20, H2BC17, TMEM145, LRTM2, OR5M11, ZNF722, MAGEA6, CEACAM6, ASCL1, KISS1R, TRPA1, LRRC15, IFNL2, PRLH, SPDYC, LHFPL5, SYT5, CGA, SBK2, MAGEA1, KCNH1, NKX2-2, MAGEA12, OR1F1, MARCHF4, NBPF4, NBPF6, CST1, CELF3, H2AP, IFNL1, ZP4, COMP, KCNH6, PDCL2, RIMS4, PVALB, EPYC, TMEM270, HOXB13, NUF2, H1-6, H3Y2, H3C10, CLEC3A, CCR8, H2AL3, HOXC12, ASIC5, ONECUT2, TEX19, CSH2, DYDC1, SPANXN3, DEFB126, SOX2, PNLIPRP2, NELL1, OR52E5, MS4A15, CHRNA9, IFNL3, H2AC17, NSG2, CFC1, SPANXN1, GPR26, KIF14, CDC20B, KIF4A, NKAIN1, CRISP1, H3Y1, ATP1A3, SPANXB1, DQX1, ADAM18, CEACAM5, OR51Q1, H2BC14, MMP13, WT1, SPINK4, CSAG1, NELL2, OR2B6, H3C12, PRAC2, SSX2, CIB3, ACOD1, GRM4, COL11A1, GPR139, GBX2, RDH16, CST5, PRAME, NEK2, FABP6, MAGEA3, BPIFA2, CNTNAP2, MAGEC2, HCN2, KRTAP4-1, TMEM82, GABRA3, BMPR1B, KIF18B, GNG13, MUC2, CBLN2, CAPSL, POTEC, ACTL8, TAS2R38, KCNJ3, FOXJ1, CDH7, CCL7, CCDC185, TUBA3C, MYT1, HMX2, RTBDN, CCDC187, CAMP, IL20, EMX1, SPATA31A1

Column: media-2.xlsx-Table_S6-Unnamed_7
Caption: in each subtype. Complete lists of genes and their frequencies are provided in the **Supplementary Table S1**
Genes (195): ASB15, SLC22A12, GLYAT, ANKRD30A, BPIFB2, DUSP29, LOC102723475, ITLN1, HBA1, KRT222, ARPP21, SST, SULT1C3, LMOD2, FCN2, EIF1AY, CST9, PMP2, UGT2B11, CLEC3A, MYF6, LRRC38, DHRS7C, SCGB2A2, ADH1A, ADH1B, CHGA, FBXO40, XAGE3, MS4A6E, HJV, IDI2, C11orf87, SPMIP5, NMRK2, PNLIPRP3, DEFB132, PNMA8C, NRAP, FGF16, MYH2, SCGN, CMTM5, ASB11, MYPN, PIP, LDLRAD1, SPOCK3, SERPINA11, LHCGR, PPDPFL, SMIM31, FRMD1, CSN1S1, STRIT1, CACNG1, MYL2, BMP3, IGFBP1, ABRA, TRARG1, TFF1, ABCB11, GP2, SERPINA6, TMEM132C, SPRR2F, LEP, OPRPN, KLK2, C10orf71, MCCD1, SSTR1, COX6A2, LRRC31, HPR, PSG4, FGG, TAC1, CRISP3, DCD, SPRR2A, CSRP3, DLK1, VGLL2, MYOC, SCGB1A1, CIDEA, PROKR1, ABCC12, CTXN3, SRARP, PPBP, LCN6, CHRNA2, LGI1, CLDN19, C14orf39, GRM7, MUSTN1, S100A7A, KLHL40, CPA1, LRRC3B, HS3ST4, BEST3, HSPB3, KLK3, CMA1, UGT2B15, NT5C1A, TPSD1, DPP10, PLPPR1, SLCO1B3-SLCO1B7, DDX3Y, MYOZ2, SPRR1A, MYL1, NPY2R, CAV3, TUNAR, CHRND, VSTM2A, CSF3, SLC7A3, MYOD1, ANGPTL7, HSD3B1, PLCZ1, XIRP2, TMEM238L, ADH1C, AKAIN1, SPRR2E, MRAP, C6, RPS4Y1, GABRA2, CARTPT, TCEAL5, CACNA1S, ANGPTL5, HMGCS2, AADAC, ASB10, MYH7, LACRT, MYOG, TRDN, CSN3, ADAMTS19, PPP1R3A, NEUROG2, ADH7, FGB, CACNG2, ADIPOQ, TECRL, RNF186, TMEM252, C14orf180, SPRR1B, NTS, AADACL2, NXPH1, LALBA, CYP4F8, ACSM2A, CYP1A1, URAD, KCNC2, GLRA3, MRLN, SPINK8, LGALS7, TRIM63, SMR3B, UGT2B28, ELANE, ATP1B4, ARHGAP36, MYL7, PROK1, ADH4, CSN2, CA4, SFTPA1, CACNG6, CCL16, SERTM1, HEPACAM, ASB5, SLC26A3, SMCO1

Column: media-2.xlsx-Table_S6-Downregulated
Caption: in each subtype. Complete lists of genes and their frequencies are provided in the **Supplementary Table S1**
Genes (197): DEFB132, SLC7A3, PPDPFL, SPHKAP, LHCGR, PAK5, ANGPTL5, OBP2B, GRM7, MS4A6E, XIRP2, C14orf180, MRGPRX3, ABCB11, CIDEA, MYOD1, KRT13, DHRS7C, DSG1, TECRL, LOC102723475, PNLIPRP3, TCEAL5, SERPINB13, C4BPA, LACRT, IDI2, OVCH2, AKAIN1, LGALS7, CHGA, MYH2, MPPED1, ARHGAP36, ADH1A, DUSP29, SMYD1, CIMIP6, ANGPTL8, MYL7, ADH4, HBA1, TMEM252, CARTPT, KLK11, PPBP, SCGB3A2, AADAC, CYP1A1, VSTM2A, KBTBD12, KLK8, SAA4, ATP1B4, NTS, KLK13, PMP2, CMTM5, TUNAR, SCGB1A1, LMX1A, SLN, DDX3Y, CA6, MCCD1, C10orf71, EDN3, CLDN19, CTXN3, TRARG1, HPR, HSPB3, SPRR2E, SERPINA6, ACSM2A, GPR12, ANTXRL, CAV3, SPOCK3, POU3F3, RHOXF1, RNF186, OPRPN, CCL16, LRRC3B, COX6A2, PPP1R27, KCNJ16, FGFBP1, SFTPA1, BMP3, ABRA, SPMIP5, HS3ST4, TNMD, FRMD1, MUSTN1, ABCA13, MYOC, ASB10, IP6K3, LCN6, SMR3B, ASB15, TRDN, AADACL2, LALBA, DPP10, CCL24, DCD, ANGPTL7, MYF6, FBXO40, MYH7, IGFBP1, GYS2, XAGE3, SERPINA11, PPP1R3A, VGLL2, ADH7, NPY5R, LMOD2, CLEC4G, SMCO1, MYOG, CSN2, DCX, TAC1, SMPX, LGI1, STRIT1, CPA1, CXCL6, SERTM1, MYL2, CSN3, EIF1AY, ROPN1, SLCO1B3-SLCO1B7, ADAMTS19, NEUROG2, CA4, PROK1, YIPF7, GLYAT, SLC22A12, CST9, CYP2A6, FAM180B, CSRP3, PNMA8C, CACNA1S, PLCZ1, HJV, CSF3, MRLN, CACNG6, ELANE, ITPRID1, PSG4, OXGR1, WIF1, MRAP, CSN1S1, LRRC38, ASB11, ARPP21, NRAP, DLK1, HEPACAM, KCNA7, ASB5, ADH1B, KLHL40, CHRND, C4orf54, KCNC2, NPY2R, PPP4R4, CHCT1, GDA, SLCO1A2, SPRR2A, KLK3, MYL1, SPRR2F, KRTDAP, RPS4Y1, CLEC3A, NMRK2, CDH19, SULT1C3, ERICH4, LEP, URAD, DAPL1

Column: media-2.xlsx-Table_S6-Unnamed_9
Caption: in each subtype. Complete lists of genes and their frequencies are provided in the **Supplementary Table S1**
Genes (185): MYOC, EDN3, NT5C1A, SPRR1A, ADH4, CLEC3A, AADACL2, CPA1, KRT4, CACNG6, SCGB1A1, OPRPN, PPP1R3A, CA4, KRT13, FBXO40, CA6, HEPACAM, MYOG, HJV, CSF3, ACSM2A, LRRC38, SLCO1B3-SLCO1B7, CHCT1, SST, SMR3B, MYOD1, SPRR1B, RGR, IL22RA2, SAA4, DLK1, CHRND, RNF186, SMPX, C4orf54, SCEL, AADAC, CACNA1S, MCCD1, MOG, CTXN3, GLRA3, PSG4, LY6D, C10orf71, CSN2, CLEC4G, ATP1B4, HSPB3, ANTXRL, CARTPT, ASB15, KCNA7, FABP9, CSN3, CCL24, NEUROG2, PROK1, FGFBP1, GPR12, LRRC3B, SPRR2A, LACRT, VSTM2A, KCNC2, OOEP, MYH7, SLC22A12, HS3ST4, MYL1, XIRP2, SERTM2, SMYD1, SPRR2F, ASB10, MRLN, SFTPA1, CAV3, PROKR1, SMIM31, TUNAR, DHRS7C, IGFBP1, MS4A6E, ABCB11, LBX1, DDX3Y, PROK2, MYH2, CHRNA2, IDI2, URAD, OLAH, ARPP21, TSPAN19, ASB11, CYP1A1, SERPINB13, UGT2B7, LEP, MYL7, VGLL2, YIPF7, S100A12, SPRR2E, WIF1, MUSTN1, SLCO1A2, TBC1D26, C14orf180, LMOD2, MYPN, RPS4Y1, CACNG2, ADH1A, CALCA, ADH7, GDA, C11orf87, MYL2, SERTM1, XAGE3, HBA1, LGI1, LALBA, CXCL6, SCGB3A2, PPBP, UGT2B11, TRDN, MYF6, S100A7A, ITLN1, GYS2, PLCZ1, DPP10, PF4, ABRA, KLHL40, OSTN, HPR, C1QL2, LGALS7, ASB5, PPP1R27, COX6A2, S100A7, NTS, ITPRID1, FGG, PNLIPRP3, PPDPFL, CSN1S1, SLC36A2, NMRK2, DCD, SULT1C3, NPY2R, TECRL, ERICH4, STRIT1, ROPN1, EIF1AY, PAQR9, PGPEP1L, BMP3, DUSP29, LOC102723475, CSRP3, GLYAT, FGB, PMP2, SMCO1, AKAIN1, UPK1B, HSD3B1, LHCGR, ARHGAP36, KLK3, NRAP, UGT2B28, FGF8, FABP7

Column: media-2.xlsx-Table_S6-Unnamed_10
Caption: in each subtype. Complete lists of genes and their frequencies are provided in the **Supplementary Table S1**
Genes (184): KLK11, S100A7, LRRC38, LGALS7, NMRK2, SPRR2A, AMPD1, LALBA, ADH1B, NPY2R, FGG, CLDN19, TUNAR, C1QL2, AADACL2, VGLL2, KCNC2, ABRA, SPRR1A, UGT2B28, PMP2, GLYAT, HSPB3, CPA1, PI3, MYOD1, DLK1, BLACAT1, FGB, PLCZ1, MUC15, HBA1, HPR, MYL2, SPRR2F, ITPRID1, SCGN, TRDN, MRLN, MYH2, PAK5, WIF1, GSTA1, ITLN1, CSN1S1, HS3ST4, ADH1A, ROPN1, SPRR2E, CACNA1S, PNLIPRP3, FBXO40, SCEL, CCL24, C4orf54, C10orf90, BMP3, FAM180B, SLCO1B3-SLCO1B7, NTS, ANTXRL, SFTPA1, LMOD2, KCNJ16, CACNG6, PROK1, FABP7, SLC22A12, XAGE3, SERTM1, MYF6, SCGB1A1, CSN3, UGT2B7, C4BPA, CSN2, LGALS7B, FDCSP, PNMA8C, SMPX, ASB5, DACT2, PLPPR1, CA6, SLCO1A2, EDN3, NRAP, KLK6, ADH4, SMYD1, MRAP, PPP1R3A, HEPACAM, OBP2B, AADAC, MYL1, IGFBP1, CTXN3, LHCGR, NEUROG2, ARHGAP36, IDI2, GPR12, MS4A6E, ANGPTL7, DCX, MUSTN1, TAC1, OPRPN, CSRP3, COX6A2, SAA2-SAA4, LEP, TRARG1, SCGB3A2, ARPP21, MYOC, CA4, GRIN2B, ASB11, CSF3, SAA4, CXCL6, GYS2, EIF1AY, LACRT, ADIPOQ, ABCB11, KLK8, URAD, PENK, LRRC3B, CMTM5, ACSM2A, LOC102723475, RPS4Y1, CAV3, KLK7, STRIT1, OLFM4, TECRL, XIRP2, PPBP, KLK13, KRT6A, RNF186, PPDPFL, VGLL1, DPP10, LCN6, MGAM2, MYL7, DHRS7C, ATP1B4, KRT13, CLEC4G, CHRND, UGT2B11, KRT4, MYH7, KLHL40, SMCO1, CARTPT, S100A7A, C14orf180, RNASE7, MRGPRX3, DCD, SULT1C3, KLK5, MYPN, NPY5R, FGFBP1, LY6D, CIDEA, SMR3B, KLK3, C10orf71, SERPINB13, LGI1, CYP1A1, CHCT1, SMIM31, HJV

Column: media-2.xlsx-Table_S35-Basal
Caption: in each subtype. Complete lists of genes and their frequencies are provided in the **Supplementary Table S1**
Genes (195): SP1, TLX3, ISG15, CXCR5, KCNJ6, CCR3, PRC1, CCNA1, LCK, SUZ12, KIFC1, HJURP, CCNE1, AURKA, IRF7, NR5A1, KIF11, PITX1, CDCA2, VCAN, KPNA2, BCAN, CHAT, CXCL10, TNF, LHX2, RAD51, OPRK1, POMC, CDCA5, STAT1, COL2A1, TCF3, MYC, CCL20, CCK, IL2RA, UBE2T, FBN3, CHEK1, PQBP1, CDC25C, TPX2, AURKB, CA9, NCAN, NMU, CCNB2, MAGEB6, FANCA, EP300, NCAPG, PLG, KIF23, YWHAZ, TLE1, RRM2, ANLN, PIM2, GIT1, HAPLN1, CDK5, MMP13, CXCL11, PRKCG, CDC7, ECT2, PAX6, FOSL1, E2F1, KIF2C, CDC6, CCNA2, NDC80, PDX1, KIF20A, MAGEB1, FN1, NPW, DPPA2, MMP9, IL12B, CDK1, E2F7, TIMELESS, TLX1, CDC20, BARD1, GNA15, KNG1, PBK, TUBB3, CDK2, CCKBR, MCM4, KDM5B, CCR7, NUSAP1, BIRC5, MAGEA12, KISS1, BGN, APLP1, TTK, COL10A1, CXCL9, LMNB1, KIF14, FGFR4, CDCA3, CCR8, SHCBP1, HDAC2, CTBP2, MAD2L1, ERCC6L, MCM2, COL11A1, DNMT3B, CDT1, CDK5R1, DPYSL5, EZH2, SKA3, SPI1, TK1, E2F2, DKK1, TYK2, PTTG1, MYBL2, COL1A1, CDC25A, CDKN2A, NKX2-5, BLM, WT1, SIX3, IFNG, MAGEA4, IFNB1, TYMS, CEP55, NUF2, CDC45, DLX5, MAX, PPP1CC, HMMR, GABRA5, CENPE, MCM10, CXCR3, IRF9, HLA-A, MKI67, CCNB1, BRCA1, KIF15, HDAC1, CCR5, SOX8, KIF4A, RAD21, UBE2C, TRIP13, ATOH1, OIP5, FOXP3, CLSPN, BRCA2, TRIM15, NEK2, RAD51AP1, CCL7, CCL11, MDFI, DLGAP5, MELK, IL21, SPIB, EXO1, SKA1, DTL, CEBPB, BUB1, PRAME, CDCA8, COL9A1, NCAPH, FOXG1, TOP2A, TBX20, CTLA4, LIG1

Column: media-2.xlsx-Table_S35-Her2
Caption: in each subtype. Complete lists of genes and their frequencies are provided in the **Supplementary Table S1**
Genes (194): KIF2C, FGG, CCL17, SPI1, CXCR3, GATA2, BRCA1, PRC1, COL1A2, LTA, HSD17B6, OIP5, MMP3, CCNE1, MAGEA4, MAPK9, CCR5, UBE2T, CDC20, ADCY2, TP53, MELK, KIF11, COL11A1, SUZ12, EXO1, ECT2, GNG13, CHEK2, MCM10, CCR8, BGN, AURKA, JAK2, MMP9, FOXA1, CCR2, NEK2, NUF2, PRKACG, CALM1, COL10A1, CCL11, COL5A1, MAD2L1, BLM, DLGAP5, PRKCG, CAMP, FN1, FGFR4, CDC6, IFNG, KIF4A, NKX2-2, NCAPH, GSR, NCAPG, BIRC5, MMP13, F2, YWHAZ, CEP55, CDC45, LMNB1, CXCL9, IRF7, KIF23, NUSAP1, CCR7, VCAN, LHX2, TK1, CDCA5, STAT3, CCNB2, FIBCD1, CDC25C, HMMR, PTTG1, CLSPN, PRKACA, FOXA2, CENPE, STAT1, SKA1, CCL20, CDH1, CCR4, CCNA2, HDAC1, E2F7, KPNA2, CDCA2, EP300, KISS1, CDT1, CDK1, CXCR5, ERCC6L, CDKN2A, CHEK1, IFNB1, BRCA2, BUB1, IL12B, WT1, TUBB3, GNGT1, MKI67, KISS1R, TRIP13, GNAS, PTK2, DNMT3B, PMCH, SDC1, S100A8, DTL, AURKB, CTNNB1, MAGEB6, NPW, ISG15, STUB1, MC5R, PBK, MCM2, UBE2C, PSMD3, FGB, REST, LBP, ONECUT2, DVL3, GNAI2, RAD21, RAD51, HDAC2, NME1, COL1A1, MYBL2, TCF4, KIFC1, PITX1, CDC25A, ITGAV, CTCF, ORM1, SKA3, RRM2, IL2RA, PIM2, PLG, CXCL10, PIK3R2, ANLN, ERBB2, NDC80, TPX2, MAGEA12, SHCBP1, CTBP2, CXCL11, KNG1, LCK, HLA-A, DKK1, MAPK1, KIF15, PRAME, KRT20, CDK5, EPO, EZH2, CDC7, CCNB1, KIF20A, TIMELESS, CCR3, TTK, E2F1, KIF14, MUC1, CDCA8, IRF9, NMU, TOP2A, CCL7, RET, CA9, GRB7, PAK4, PLAUR

Column: media-2.xlsx-Table_S35-Luminal-A
Caption: in each subtype. Complete lists of genes and their frequencies are provided in the **Supplementary Table S1**
Genes (198): FST, UBE2T, ERCC6L, INSM1, ADCY2, IRF7, HLA-A, PBK, CXCL11, THBS1, PARD6B, ENTPD8, APP, PMCH, PLA2G1B, COL1A1, CCNB2, BGN, DRD4, RGS4, CCKAR, RAD51, CCND1, WT1, GNAS, CCL17, CDC25C, CEP55, DLGAP5, PYY, EXO1, TP53, FN1, FOXA1, ITPKA, NMU, NEK10, E2F1, ITGAV, PAX2, UBE2C, IRF9, PLG, TBX20, LIG1, KIF4A, RRM2, HAPLN1, MYB, RUNX2, PAFAH1B3, F2R, GNA15, MMP9, NUF2, MAPK3, NUSAP1, CCL11, GRM4, EP300, CXCR3, ISG15, REST, CCR3, CCNA2, LEF1, ERBB3, COL3A1, TUBB3, IGFBP5, ANLN, FGFR3, MAGEA12, GHRH, CCR4, HDAC1, BMPR1B, PLAUR, GNAI2, NCAPG, BRCA1, NDC80, GRB2, STAT3, MMP3, CDCA5, CDT1, TPX2, CDK5, CHEK1, GATA5, GNG13, GNB1, CDCA8, LUM, KCNH1, EZH2, PACSIN1, RAC1, TYK2, CXCL9, BIRC5, NEK2, MMP13, CDC6, GATA2, CCL7, MCHR1, STX1A, PIK3R2, CDC20, MMP2, MKI67, CD44, NPW, PLAU, CDCA2, KISS1, PTTG1, PTK2, CTCF, CTBP2, HTR1A, COL5A1, HTR1E, RET, CCL20, RXFP3, APOA1, GDF9, SSTR5, TOP2A, PLA2G3, GATA3, RAD21, SPARC, MUC1, SPI1, COL11A1, CDC45, SERPINE1, EDNRA, CXCR5, MYBL2, TACR3, CALM1, F2RL2, CCNB1, SUZ12, TRAF2, STAT1, CDK1, MAPK1, OPRD1, GATA4, PRKACA, SP1, TRH, BCAN, CTNNB1, ADCY1, MEP1A, MELK, TUBA3C, COL1A2, PITX1, SDC1, ECT2, IL12B, DTL, AURKB, TIMP1, SPP1, BUB1, YWHAZ, VCAN, KISS1R, CXCL10, TTK, CCR7, P4HB, COL18A1, TK1, LCK, PAK4, CCR5, KIF20A, KNG1, COL2A1, COL10A1, F2, SYT1, CCR8, GNGT1, IFNB1, KIF23, PLCB3, SHH
